Paper: PMC6355689 (part 1 of 2)
Source: Rummagene, which extracts columns of genes from supplementary tables. Genes are given as human symbols even where the study used another organism, and not in the table's order.

Column: fgene-09-00701.nxml--Gene_Symbol
Caption: maneb, and ziram in the CTD, and compared each of these datasets to MPTP (1-methyl-**4**)  Lists of genes regulated by dieldrin, paraquat, rotenone, maneb, and ziram were downloaded from the Comparative Toxicogenomics Database, and compared amongst each other and to MPTP (1-methyl-4-phenyl-1,2,3,6-tetrahydropyridine) which converted to MPP+, causes clinical signs related to Parkinson's diseaseENSG00000087085ENSG00000204472ENSG00000142208ENSG00000163631ENSG00000120868ENSG00000002330ENSG00000030110ENSG00000087088ENSG00000171791ENSG00000171552ENSG00000176697ENSG00000015475ENSG00000176171ENSG00000137752ENSG00000204403ENSG00000164305ENSG00000165806ENSG00000064012ENSG00000132906ENSG00000121691ENSG00000108691ENSG00000110092ENSG00000124762ENSG00000178741ENSG00000115944ENSG00000118260ENSG00000164733ENSG00000179091ENSG00000172115ENSG00000140465ENSG00000175197ENSG00000168209ENSG00000149295ENSG00000101412ENSG00000074800ENSG00000111674ENSG00000170345ENSG00000111640ENSG00000001084ENSG00000131095ENSG00000167701ENSG00000233276ENSG00000167468ENSG00000082701ENSG00000170899ENSG00000188536ENSG00000206172ENSG00000100292ENSG00000044574ENSG00000166411ENSG00000111537ENSG00000017427ENSG00000125538ENSG00000136244ENSG00000054523ENSG00000188906ENSG00000169032ENSG00000100030ENSG00000102882ENSG00000186868ENSG00000198793ENSG00000136997ENSG00000116044ENSG00000109320ENSG00000007171ENSG00000148053ENSG00000115758ENSG00000185345ENSG00000135845ENSG00000167815ENSG00000165672ENSG00000073756ENSG00000173039ENSG00000165646ENSG00000142319ENSG00000145335ENSG00000142168ENSG00000112096ENSG00000105329ENSG00000180176ENSG00000100234ENSG00000104067ENSG00000232810ENSG00000141510ENSG00000167552ENSG00000154277ENSG00000112715
Genes (86): TJP1, HMOX1, MAP2K1, DRD2, CREB1, PTGS2, BID, PRDX3, ENO2, DDIT3, NFE2L2, SLC18A2, IL1B, SNCA, CASP9, CASP7, LRRK2, HSPA5, ENO1, CDKN1A, GSK3B, DDIT4, BAX, CASP1, GSTA4, TIMP3, CCND1, BAK1, GPX4, CYCS, CASP12, CYP1A1, MYC, RELA, MAPK1, PRKN, ALB, ODC1, IGF1, CTSB, AIF1, PRDX2, MAPT, HBA1, IDH3A, MAPK3, TH, PIGC, KIF1B, BDNF, IL6, GFAP, TUBA1A, CYC1, SLC6A3, TGFB1, FOS, UCHL1, BAD, CCL2, COX7A2L, SOD1, BNIP3, GPX1, ACHE, BCL2L1, GAPDH, E2F1, GPT, VEGFA, NOS2, NTRK2, TP53, MTOR, AKT1, COX5A, IFNG, CASP3, SOD2, CASP8, TNF, BCL2, NFKB1, APAF1, GCLC, CAT

Column: fgene-09-00701.nxml--Target_Database
Genes (85): TH, IDH3A, FOS, CTSB, PRKN, IFNG, PRDX2, IL6, TGFB1, MAPK3, RELA, GPX1, NFKB1, PTGS2, MAPT, TP53, DRD2, AKT1, KIF1B, IL1B, BAK1, BDNF, BAD, SLC6A3, CASP7, GAPDH, ENO2, UCHL1, VEGFA, CASP3, APAF1, MAP2K1, SNCA, GSK3B, HSPA5, CASP1, CYCS, CYP1A1, CASP9, ODC1, GFAP, CYC1, TNF, ALB, COX5A, MYC, BCL2, MTOR, PRDX3, BAX, GCLC, DDIT4, NOS2, TJP1, CCL2, SOD1, CREB1, DDIT3, TUBA1A, CCND1, IGF1, MAPK1, CASP8, PIGC, NFE2L2, ENO1, COX7A2L, ACHE, BNIP3, CDKN1A, GPX4, BCL2L1, BID, LRRK2, TIMP3, SLC18A2, NTRK2, GSTA4, HMOX1, GPT, AIF1, HBA2, CAT, E2F1, HBA1

Column: Data_Sheet_1.xlsx-Dieldrin-Genes_from_CTD_July_2018
Caption: a recent publication conducting a meta-analysis on the genetics of PD (Chang et al., 20**1**)  Genes collected from the Comparative Toxicogenomics Database for pesticides of interest. Abbreviations for figures are also found in this document  Click here for additional data file
Genes (1039): ARMC7, SNAP25, TADA3, NSMAF, BIRC2, AFF1, HBA1, MTFR2, SLC25A43, BCL2L1, CHRNB4, FBXO2, CUL2, UQCRH, TMCO6, WNT2B, CCNB2, RRM2, MAP2K7, BLTP1, BFAR, FAF1, PSMC4, API5, SPAG5, UTP14A, GPT, ALB, BABAM2, FBXO5, NIPAL3, APBB1, ERAL1, GABRG2, STEAP3, CSNK1E, MYF5, NPM1, AHR, GABRB3, LCE1F, BAX, CALM2, WNT7A, LDHD, RBPMS2, TRAIP, HRK, LRSAM1, P2RX7, ID2, PPRC1, LEO1, RGMA, MMADHC, EIF4G1, TMBIM6, PELP1, MBP, AVEN, MYCN, SRRD, NPC2, HTR2C, FGF22, SGPP1, PYGM, PATL1, SLC17A2, CYP1B1, INS, TRAPPC6B, STX2, MED28, BCAT1, SEPTIN7, APOA1, LMNB1, PTTG1, MAPK3, FZD6, SQSTM1, LMO1, RPL6, CDCA4, QPCT, KIT, DMRT2, FES, CDK11B, ZFP36, OXNAD1, RND2, TCF19, NFYC, MAPK12, MAPK10, PRKRIP1, GRSF1, C1R, MDK, TMEM106B, TM6SF1, NOL7, CFH, HOXD9, CCNH, GSTO1, AGT, DNASE2, TPH2, NOTCH1, GSTO2, ABCC2, WNT3A, CFDP1, CYP26A1, CYRIA, MOAP1, TSC2, CHRNA4, CDC37L1, CEP70, PDGFRA, NACC1, EPHX1, CYP1A2, E2F1, MCRS1, SIPA1L1, PRXL2A, ISG15, PMP22, GTF3C4, ATF2, G6PD, RIPK2, NEFM, RAP1A, RPS8, LYSMD1, CCPG1, E2F8, MAPK15, RAF1, ITM2B, PLG, TNFRSF1A, EEF1E1, CSNK1D, ACOT11, CTCF, HTR2B, SLC44A1, PUS1, DAP3, CERS5, MERTK, S100A10, ZBTB17, PDCD2, JMJD6, ACTR5, WT1, BTG1, BAG1, CWF19L2, FIS1, C1QBP, COL8A1, VWC2, CCNT2, PSPC1, SOD2, ENO1, IRAK3, SON, SLC29A1, ZP2, LRRC1, PLCB1, CSE1L, GRIK3, POMT1, SLC6A4, HTR5A, LAMA5, USP16, KYAT1, DNAJC3, CCNY, KATNA1, ECT2, PDGFA, RARA, PLXND1, HBA2, APBB2, ACTB, ALDH7A1, SERPING1, FGF12, ERC2, KLF9, MYLK, GTF2F1, PRKCD, NT5DC2, DUSP1, GABRR1, RABGGTB, PEX13, ITGA2B, VHL, RB1, MAFK, PRC1, IL18, TAF8, ANK1, GGNBP2, HTR3A, SLC22A1, ASB16, PSMD1, CAVIN2, CHGB, SART1, AP1M2, ABT1, DNASE1L3, CCNJ, CDV3, MTCH1, CTSB, MAPT, SDSL, SLC38A1, GABRG1, AVPR1B, FGD1, GRID1, MDC1, LRBA, TRMT61A, DDIT3, ACSM3, ATP5F1B, GJA1, SKAP1, HTR1A, TJP1, MAPK1, ESCO2, FKBP6, TAPBPL, NTF4, PLK1, TRMT6, FOXR1, NAGS, GFAP, PIWIL2, TMEM242, COL1A1, CLDN2, NGF, SLC18A1, BNIP3L, ZBTB16, UGP2, BHLHA15, DERL2, PTH2, KIF7, CDK1, SLC19A2, UTP15, SLC7A2, CHMP4C, DST, SNCA, CHIA, DAXX, STK17B, CDK14, PGF, PSMA4, SCFD2, CGRRF1, CDCA8, SGPL1, BID, HGH1, AP3D1, MAP3K10, ENTPD7, PGR, TUBGCP2, NAP1L1, FLOT1, FGF2, IL10RB, TRIP12, CASP3, TP53, EPHA3, WNT2, CLIC5, NATD1, CDCA3, BAG2, SLC4A1, SLC31A2, ABCC4, BCL2L10, WDHD1, MDM2, GRK2, CLDN7, DRD4, DNAL1, GCLC, DRD3, VWA5A, RXRA, MRPL2, MAPK8IP1, TH, SLC12A4, KIF20A, DHX16, TNF, CDC26, PIBF1, NTRK1, CENPE, NR1I2, ZDHHC3, CASP4, SNRNP40, HSD3B1, FSHB, DCTN2, CUTA, SLC16A4, AR, NAA15, SLC18A3, TPI1, CASP12, SURF6, DDX54, FADD, FGF1, NDC80, MLLT11, EED, SLC26A11, GRIN2C, NPTX1, DNTTIP1, PNMT, NCF4, SNAP23, MRPL19, SERPINC1, NEK3, UCP3, UBE2C, PIK3R2, LHB, TRUB1, MSH2, FGFR1, TGFB1, COX20, NFU1, NTRK2, TEFM, TCF7, CDK20, NTN1, HSP90B1, WNT9A, CAMK2G, HAUS1, MAP2K6, EPCAM, BCL2L11, ARFGAP2, CYP2B6, ALK, FEM1B, FZR1, ENOPH1, STK3, PLEKHF1, HSPA14, WDFY1, ESPN, HK2, VEGFC, ASB6, GRIN1, C1GALT1C1, EPHX2, PLK2, CEBPB, CDK10, HMOX1, RAE1, SLC18A2, PDCD6, MED17, ADRB1, PDE12, SDF4, SFXN5, CDKN3, CREG2, NEFH, ABCE1, TXNDC12, MGST2, IGF1, EOMES, F2, FOS, MRPL23, MAN2B1, CAT, GRINA, NEDD8, BORCS8, CORT, SUGT1, GRIN2B, GABRA1, QTRT1, IDH3B, ELP3, ABCB1, GNRHR, FGF9, OPA1, MT-ATP6, BMP15, CTSD, SSTR3, APP, IQGAP1, SALL1, NCCRP1, MCM2, TTK, PARD6A, WNT6, IL1B, NASP, PC, BIN3, PLEKHA1, CYP3A4, ANXA1, LYAR, AURKB, PARD6B, RHBDL2, NUF2, RET, KDR, AQP11, CCND1, MTA3, ORC5, SLC6A8, ZNF229, DEXI, BIK, SHLD2, PPP1R13B, FZD7, SYTL4, RGS18, DDX27, EGFR, POLR2B, BCL2L14, SLC17A3, CAMK2A, SAR1A, CHRNA3, STBD1, CCNT1, EBAG9, TRMU, LGALS12, SLC35E1, MMP9, CGA, PITX1, BCL2L13, ELANE, EGLN3, ESPL1, TRAPPC2, FGFR4, GRIA2, GSTM3, HERPUD2, BIRC5, TIAL1, CYP1A1, GRIA1, MAP2K1, CRK, BCL3, MET, TIMP3, PENK, SF1, HMMR, CDH26, ISG20, SCARB1, GNL3, NEFL, SLC16A11, APTX, GNRH1, SRC, MAP2K2, APEX2, SPTLC1, DBH, ARMC1, HIRIP3, HAUS8, TRIP13, AKT2, SLC16A1, RARG, NNT, BIN1, MSH6, PCBP2, MSTN, INTS10, ESR1, PTPRO, PDIA3, CLK1, MARCHF1, SUFU, CDC34, HTRA3, CTRC, ZP4, IL10, ADSL, RPAIN, AADAC, VIPR2, RNF34, COL18A1, B4GALNT3, ACSL4, PPP6R3, PLAGL2, PDSS1, BCL6, DDIT4, MON1B, GAPDH, PTN, NTS, LCN2, TFDP2, ORC4, RBM15, HIBADH, HPCAL1, CD3G, MRPL54, FYN, CYP8B1, MAP3K6, LRRC3B, SFT2D2, PUS10, RABEP1, FOXN3, PRELP, HSD17B12, SHBG, BTG3, CUL5, BIRC6, KRIT1, PRMT1, CPTP, BRINP1, LIG1, CCDC174, JUN, TACC3, SGSM3, SAV1, RGS2, MSS51, ADH5, GRIN3B, POMC, TXN2, DDX39B, VIL1, E2F5, LTA4H, IL6, HERC2, LSP1, FGB, SCN2A, KIF18B, LRRC2, PRL, CWF19L1, ARSB, SLC2A2, YIF1B, TLCD1, ODC1, GPX6, NCOA5, CASP8, INPP5D, GFRA1, SLC6A12, ST6GAL1, GADD45G, TRIB3, QRSL1, CDC25C, MSMO1, LMBRD1, EMC3, CDK2, LIN9, RAD1, APBB3, TAC4, AKIRIN1, ACVRL1, TMEM177, CALR, SYNDIG1L, GSTM4, COMT, SDF2L1, MIER1, WIPI2, DEDD, GPX4, BEST1, CASP9, EPHA8, ZC3H7A, DCK, TPH1, HDAC8, AQP9, NDUFAF6, CHRNA7, ARHGEF5, THRB, NDN, SLC13A3, GPX1, CIDEA, POLR2F, HTR6, MDM4, MRTFA, SLC10A1, NAMPT, FZD1, CABLES1, S100A6, LAMB1, SGK1, WWP2, NSD2, PYCARD, RBL2, ACLY, MAPK13, RPIA, WDR70, TGFB3, JUNB, ESR2, SLC16A2, CYCS, CEP120, RAD23B, SRSF5, PVALB, TK1, NOP2, SIN3A, UBA2, POLR3H, MAGEH1, CHRM4, ATP2A2, STAR, BOC, SLC5A6, CCDC6, CDKN1C, GAD2, SLC22A23, FBXO47, ATM, OSTC, DAP, SLC17A5, SLC7A11, MT-ND2, CCKBR, MMD, UBFD1, CHRNA2, COASY, FICD, FZD8, CREB1, TOMM20, HARBI1, KLF10, JAG1, KIF23, ALOX15, FANCC, SMPD3, ACADS, LDLR, BNIP3, FGF17, MYC, P2RX4, CCNB1, H2AZ1, EIF4E3, NFKB1, FAF2, SNRPD1, CASP7, CDC6, SOD1, ATP5F1A, CDCA2, LGI1, BRINP2, MPHOSPH10, SI, DDX4, ARAF, DNAJB9, GH1, SIPA1, RHBG, TOPBP1, DHX15, DAD1, COMTD1, GSTA5, CHRNA1, DTYMK, WWOX, CUL1, CHRM2, ARHGEF6, ACSL5, SPATA3, EPHA2, TRAPPC9, LITAF, PECR, ADAT3, MKI67, ISM1, VEGFB, CEP164, TAX1BP3, ABCG2, INSIG2, BRCA1, ALKBH8, BAK1, CDKN1A, TNFAIP8, GABRA2, ZMAT3, SIRT2, CARD9, C8B, NR5A1, SERINC3, IMMP2L, PARM1, TRADD, GRM5, NOTCH2, HSPA1A, ASB3, CHRM5, RARB, TWF2, DLG5, CDK6, MOS, TTPA, CFI, ATE1, DOLPP1, CETN2, ASH2L, UXT, GPATCH1, FAM193A, APOE, MCOLN2, BBC3, COMMD5, HTRA1, DMBX1, CEBPD, XKRX, CRH, AMBP, CDC25B, TFB1M, VEGFA, CTU2, C1S, APAF1, PON1, BAG6, PRMT3, ATAD3B, PDIA4, DEGS1, NR1I3, USP27X, LGALS7, CAND1, COPB1, CDH2, MEN1, WDR24, TUBD1, ATF1, NET1, HOGA1, SLC12A3, PSMA2, SLC6A2, NPC1, PIGS, NEIL1, GFI1B, AIMP2, WNT4, IARS2, GALK1, PLAGL1, LPIN2, TGM2, ZFP36L2, CDK5RAP3, PBK, ERF, LGALS8, FGF21, CCNE1, NPY, SYVN1, NANOS3, SYNJ2BP, TAC1, GABRB2, FOXO3, FAIM2, NME8, CIDEC, PCNA, PLK4, IARS1, AIFM2, SH3BGRL3, SLC16A8, GJB2, SLC6A3, PPP3R1, SLC26A4, TLE1, CDC23, JUND, ELOVL7, TXNDC16, XDH, IFITM1, APLP1, AMIGO2, OSBPL7, ACTN1, SNRNP25, VPS37C, CDC20, MAEA, CCNF, PHLDA1, UBXN6, DLGAP5, UBIAD1, PDK4, CSTB, SCYL3, PPP2R1A, UNC5B, NPLOC4, KIF20B, TSC1, GPX3, LRRTM3, HDHD5, ADAM17, ZNF84, MGST1, REX1BD, RND3, GPATCH3, RSL1D1, CGN, CDK13, ERBB3, RACGAP1, RBM34, NUP133, PIGC, PIDD1, GOLM2, RTN4, COQ2, ZC3H14, PRDX6, HSPA9, HTR3B, KEAP1, MPHOSPH6, FANCG, BEX3, PRMT6, LMAN2, SLC1A5, TYW3, BCL2, WNT5A, FETUB, COG1, SLC34A2, TRAPPC13, MED30, GFER, LGMN, PDGFRB, ADRA2B, FZD9, CASP8AP2, TENT5C, CDC7, ELK1, ANAPC7, CAMK2B, CHAF1B, TRAPPC11, NTRK3, SLC16A7, AIFM1, HIPK1, ACSF2, FZD2, GALE, ABCC1, BAG3, PDK1, CHRNA5, FST, CHEK2, PCBD2, DUSP22, INTS4, SLC7A8, GADD45A, PLPP3, TUBE1, ECE1, LDB1, BZW1, BIRC3, FZD3, PGD, DTWD2, RNF145, CCNE2, VMA22, CIT, HTR1D, ADRB2, PARP1, CHRM1, MPV17, CCL1, ABCC8, TAMALIN, CENPO, WEE1, ACVR1C, RFC4, CENPF, DIABLO, QTMAN, WNT9B, CRHBP, FXR1, AURKA, VAMP8

Column: Data_Sheet_1.xlsx-Paraquat-Genes_from_CTD_July_2018
Genes (1563): FXYD6, HRURF, MEP1B, SLC27A3, CSNK2A2, ROBO4, GPAT3, ERCC6, CCL21, NUFIP1, ACO2, CXCL1, SLC6A18, TNC, AHCY, RTN4, BCL2L11, NOTCH1, CD27, SLC23A2, GHSR, EDEM1, HSPE1, TFF2, CCL19, LPL, GTF2H3, SELENOH, TAF2, SERPINH1, TXNL1, CCL2, MIA2, COX5A, NQO1, GTSF1, GLB1L, DDAH2, COL6A1, BCL2, ANXA5, HAVCR1, NEUROD1, TMEM231, PEX12, TNR, SOX13, UGT1A6, GSR, ZFAND2A, MMEL1, CSPG4, NTSR1, GPC1, BOP1, ADIPOR1, CTU2, COX6B1, HSP90AA1, CNR2, HERC5, KCNH1, ACSS2, FOLR1, MLC1, PCDH7, SPTAN1, STX1A, REV1, PKLR, CSF2, PHLDB3, HNRNPC, PLCG1, PEX13, FOXO3, CHAT, GSDME, TLDC2, HPCAL1, ALDOC, GNAT1, CEBPD, JAG1, PTGER2, TRPM6, HSD17B2, GSTA3, XDH, RAB18, CTSC, SLC26A5, GSTT2, TTI1, ADCY6, NINJ1, CRISPLD2, GPR6, HDAC7, AHR, GDF15, PINK1, AGPAT5, ACP1, RIT1, TAT, SLC6A9, IL6, ATP1A2, CXCL10, BCLAF1, KLF9, CEP20, NAALAD2, EFNB1, CD38, BACH1, DMRTA2, NR4A1, GSTA1, CRIP1, BTG2, SESN1, GJA1, PGD, OGA, ABL1, ERGIC2, ZMIZ2, SMAD6, PTMA, TAGLN, MMP17, PRL, FADS2, ACBD7, RNASEH2A, DUOX1, ALDH1A2, HSPB8, SDHD, SLC13A2, EIF2S1, GABBR1, CHD3, GLRX2, PABIR2, STAC3, CAMK2A, HIVEP1, HNRNPK, KCNA4, PLCB3, SQSTM1, SMOX, GAD2, GAPDH, GRB2, H2AC6, LCN2, ZBTB44, HMOX1, NME1, SRSF2, SACS, RTCB, HIGD1A, ELN, GSTP1, NOS2, CTSK, PIK3R3, SCN2B, KCNJ15, SHC1, ANK1, AAAS, CCNI2, KIF1B, UBB, CLU, EEF1A2, NOG, CYP24A1, ANGPTL4, SCAMP2, JUNB, IL20, G6PC3, PSMD3, ATF3, MGP, PRDX4, AP3B2, MYC, SMN1, SS18L2, DLX2, CDK5RAP1, MAP2K6, TNFAIP3, AACS, ALAS1, ATG5, RAF1, MGRN1, MAPK3, MAPK9, KCNB2, TJP1, DDA1, NDRG1, SLX1A, MTHFR, ACSL1, BNIP3, DDIT4, NUPR1, RAC2, CHRNA6, MRTFB, HSPA1L, ACE, ACTA2, PLIN4, ALDH2, ATP6V0C, AIF1, SLC22A2, HAMP, GSTT1, ENO3, MAPK4, RPN2, PLCE1, HNRNPA2B1, DGKI, DPP3, ERN1, CCNG1, PTGS1, DMPK, MBD1, ST8SIA2, RRM2, PARP1, NES, SLC2A1, ACAN, TRAF4, SRGN, PDE1B, CARD8, KNL1, LSM1, PJA1, PTGS2, ELMOD3, PSMD14, MMP2, EGLN2, CASP9, RIPK2, ADPGK, SYT13, PDK4, CDK5RAP2, FAT3, GSK3A, NEU1, KEL, CTSD, BCL2L2, MLH1, MSRB1, KRT17, AK4, TTC23, UPF3B, TLE5, ETHE1, LAMP1, DDX5, SYT1, SRSF5, P2RY1, WT1, PRDX6, CBARP, BTBD2, PPARA, TNFSF10, IL2, FLNA, NIPBL, DHCR7, GNGT2, CASP10, NRM, XIAP, SCN2A, RNF6, SH3RF1, SARAF, HSPA5, NEUROD2, CXCL8, AQR, PAX6, APEH, NOS1, GAB1, PPARG, ATP2A2, CACTIN, MSH3, MDM4, PCK2, SYK, PPP5C, ADGRL1, CCN2, KLHL15, GPT, RPL14, PROCR, IL3, ACE2, LRP1B, CLUL1, GNAO1, RPS15, BBC3, MSRA, MEF2C, NXF1, SNRNP25, GGPS1, TGFB1, NCF2, ART3, XBP1, FKBP5, GABRB1, CACNA1C, TRPM3, RPL41, SQOR, HSP90B1, LSP1, LYPLAL1, FXR2, FEZ1, NFIB, EGFR, VPS45, ATP1A1, RELB, BIRC3, HEYL, NPVF, VIM, POR, BLOC1S6, TNFRSF1A, BECN1, UBE2B, AFMID, TP53, GAK, ATG7, EPG5, HTRA2, MTHFS, PDHA1, CDO1, HSPA9, HEMK1, PRNP, AGTR1, TFRC, HNRNPD, MAT2B, CHRNE, FAS, NGEF, AKT2, OAZ2, MERTK, MT1A, LRRC17, PRKCZ, FAAH, ATP2B2, HTT, PRSS16, NPHP4, ANXA1, SLC35A2, MMP13, SLC32A1, CHRM2, ATP8A2, SHOC2, ADRA1A, TNFAIP6, ERCC4, XIRP1, GRIN2B, IL19, MANF, SOD1, GRIK3, CYGB, EPS8, CASP8, VNN1, E2F1, CCDC32, HSPA1A, ABCC12, SESN2, PALLD, VPS37D, SLC2A4, KAT2B, ADGRD2, UBE2Z, SLC31A1, ALAD, NRDC, GAST, F2, SLC75A1, IGF1R, CAPN6, PSMB5, NEFM, SLC4A2, PCYOX1, RAB11A, BCKDHB, IFNG, ACVR2A, HGF, NDUFAF1, ATXN1, FLCN, RYR1, MMP1, RCOR1, SOX14, ZNF217, SLC25A45, DNM2, TRAF5, GCK, PRELID3B, HIF1A, ODC1, APRT, ACOT7, MYD88, CCL20, MT1X, CDC42SE2, EDF1, MTOR, CD8B, PRKAA1, MTFR1, AK1, IL1A, TFR2, IL24, PROP1, IL36A, ADGRB1, BIK, SCN4A, ETS1, EIF4EBP1, GNG5, ADIPOR2, SRPK1, SCNN1A, GDF11, CREB1, DUSP1, OTP, MDM2, SRXN1, TRAF6, RHO, CHRNB2, COX6C, EIF2A, STX1B, THRA, GRIN2A, CDKN1C, ARG1, ADGRG1, SLC11A1, GNAS, SLPI, MAP1LC3B, ATOSA, SMAD3, WWC3, FABP2, CALM2, SLC5A1, CCN1, CDKN1A, PRRT1, H2BC9, MAPK14, NDUFV2, AGTRAP, NPRL3, UCHL5, CCND2, CAPN1, ADCK5, XPC, SIAH1, ESRRA, MRC1, CBL, HSPA4, BCL2L1, TRIP6, KL, SRSF1, IGFBP1, SLC12A3, PLAU, EGR4, AP3S2, GSTM2, PRPF6, HSPA2, CYCS, PSMC2, VARS2, OPRM1, E2F8, GABRD, PLTP, CDK5R1, ATP6V0A1, GPX2, GADD45G, UPRT, KCNA2, GRM6, ALB, TLR2, CDH1, POLR2K, NUDT1, EPX, RAD17, NFKB1, ABCB5, HSF1, DIP2B, PML, CAPN11, GPR137C, DCUN1D4, POU3F3, BST1, COPE, TGFB2, SOD3, CMBL, GPR27, BRCA1, FDX1, ATP8B2, HOMER1, BCL6B, KRT8, ATG12, BCL2A1, TNFSF12, HSD17B12, INHBA, BIRC2, THBS4, RPS6KA2, SST, NEUROG1, GUK1, PCP2, HRK, UTP11, TXNIP, PFKFB1, DNAJB1, IDH1, NOSIP, AHNAK, TYK2, BICD1, CSF1R, CMA1, PDILT, ENO1, CYC1, ADCK2, TIMM13, NBN, IL4, MRI1, S100A9, CASP1, NR2E1, HPX, ULK2, GLRX, AP3D1, TXNRD1, DFFA, TNF, PCNA, PROSER3, SMAD2, BIN1, AURKA, GNRHR, H3C14, UCP1, HES3, TGFA, NDUFC2, MCM2, CREBBP, TCOF1, KIF17, CTSB, IL9, HOXB13, ABCC1, NR1I2, HGD, ERCC1, FZD1, FGF1, PRR7, GRK2, GRIN2C, GJB1, UBXN7, ATP1B1, CDYL, HMGA2, ATP6V1C1, PHKA1, S100A8, MT-CO2, GOT1, TBCK, SCARA3, NR1I3, SYN1, CALR, PSAP, TNFRSF10B, ERBB2, CUEDC2, ABCB1, HM13, UTP14C, FAT1, PSMC5, DDB2, TLR9, PARK7, DHCR24, CYP1B1, ADIPOQ, SPDL1, TTLL11, AGXT, AMN, SERBP1, NGFR, DARS2, EPC2, ERBB3, CIDEB, ATP5F1D, GSTA4, CFTR, TRPV6, CX3CR1, BMP4, HBB, ARF3, NRAP, MTHFD2, CASP2, BMP2, VEGFA, IGF2, SLC60A2, GABRA4, SCD, ZFAND5, SCGB1A1, ITGAM, COX5B, TUSC1, KCNK15, GAS1, MBOAT2, ITPK1, PHIP, ABCC4, DLST, SORBS1, TNFRSF9, CDC25A, PSTK, VAMP5, IL13, LIMK2, PFKFB3, YWHAH, PTGFR, ABCG2, FGFR3, PLEKHM1, SNAPC5, APOD, SYT5, TNPO1, RNF183, MEOX2, NR1D1, SELENOM, PEBP1, PTN, ADPRH, SERINC3, IL25, APAF1, SAA2, MAPK6, MRGPRF, NOS3, ARG2, AMDHD2, CDK2, SELENOS, IL21, SI, ARF5, AGO3, TLK2, MUC6, PTRH1, CMPK2, NEFH, PYCARD, MT-ND1, PRKCD, MRPL15, UNC13C, EDN1, GFAP, MFSD11, GFRA2, CYB5A, SUMF1, ELAVL1, QTMAN, MACF1, BNIP3L, STOML3, CD86, MMP12, TTL, ELK1, TIMM17A, MAPK1, WNK1, PGS1, JUND, TRAF2, MAP2K1, PCK1, FARSB, BAX, CUBN, TIMP1, TXNRD2, TRAFD1, ABCC9, PDE4C, ATF4, COL1A1, GRB7, HSPB6, CRLF2, FYN, PDGFB, LYZ, GALT, IL17C, DGKB, SET, SOX1, TGFB3, TXN, DNAJB6, CYP26B1, TUBA1A, PIK3R1, LTBR, CTNND1, RBP1, SYP, MAPT, RPS12, TSTD1, DNAJC3, ERMP1, ZMYM1, ALOX15, ADCYAP1, B3GALNT2, CPT1A, CAPN2, CACYBP, HSPA1B, ZFPM1, SPRN, MAS1, EZH1, DIPK1C, KLF1, PAX5, NRTN, GSTM3, ACO1, ADAR, MFGE8, MTHFSD, CD70, ATP6V0B, ITPR1, MGAT1, MDP1, APOA4, H1-10, DLD, FKBP14, RAB2A, HERPUD1, SPEN, OSR1, PPP1R7, SIRT1, S100A1, H1-0, GPX3, BICD2, NAT14, SRP54, ROCK1, AIFM1, CIRBP, SLC17A8, GART, INPP4B, DTX3, SOCS2, NEFL, SDAD1, VIP, IL1B, RTCA, BNIP1, PCP4L1, GMDS, SLC7A1, FKBP4, SSRP1, GADD45A, ADORA1, TRADD, STK16, SYN3, PIGC, SCAND1, CAV1, NPS, COL3A1, PXDNL, DDC, PDIA3, CPLX1, SOX8, LPO, RXRA, TTPA, IER5L, CACNB3, BAG1, PER1, GABRA6, TXNDC16, IL15, GCLC, MET, UQCRC1, TNFSF8, MAFK, CREG2, NF1, ANXA2, PRDX5, GADD45B, UBA1, TAP2, EPRS1, MPZ, SPARC, GSK3B, PDLIM7, NFAT5, MBNL1, KIT, ACADS, HSPB1, GSTA2, LRRK2, DAPK1, PRMT6, TGFBR2, TP53INP1, RAB30, GPR107, ALKBH8, ACP6, ATG4B, ZFAND6, SH3GL2, TNFRSF25, ELP1, UCHL1, ABHD17B, PENK, H2AC20, SLC28A2, KCNJ6, KLF4, LRP4, PPP1CA, MAPK11, SFTPD, CFL1, PTGDS, ACTB, RTN4RL2, SIRPA, MYL6, CASP3, CASP5, EXTL3, DOK4, GALNS, TTC9B, GPX7, PDIA4, RGS8, RUNDC3B, FOSL2, UBQLN1, TNFRSF10A, PDGFA, VGF, NCF1, XRCC1, CCS, MPO, MAG, HSPA8, BCL2L10, CYP11A1, SLC8A1, HEY2, EIF2B4, OAT, PNOC, PPARGC1A, ASIC1, HMOX2, CDC20, PRKAR1B, ADAM22, ID1, RPL7, CTNNB1, AQP1, MIF, OSBPL7, JUN, NPC1L1, SEMA4A, GTPBP1, KLF2, FABP5, RELA, SYNM, FCF1, PLP1, APP, STAM2, ACACA, HEXA, RPL9, TOLLIP, CASP7, SEMA4D, EPN2, TMEM116, IL10, RGS4, LAMTOR2, PGF, SERPINE1, MAPK10, GSS, TRAF3IP2, DPYSL4, GSTO1, SLC38A3, MAK, HTR1B, GLUL, TECR, ZNF318, LEP, KIFC3, AGT, MT2A, ACACB, GMFB, L3MBTL3, RAB43, TRAF3, DDAH1, RIOK3, DTX1, LIMK1, RPL19, MAN2B2, HSD11B1, GRIN1, B9D1, TRPC4AP, CAMP, NACA, IFNA4, IDH3A, NXT1, POLH, VAPA, ATM, CLSPN, NR3C1, ERBB4, AMPH, RAMP2, PIR, ALAS2, IGF2R, GINS1, LTA, CHRNA5, ABHD4, TMEM68, ARF1, AGTR2, S100B, SLC16A1, TARDBP, GABARAPL1, GRIA2, UPP1, EIF2AK3, FUT2, TUBA1B, KCNA1, ADRA1D, SOX17, CYTH3, JPT1, SLC7A11, PRKCSH, NR2F1, CHRNG, GUCY1A1, IL27, MARCHF9, DMAC2L, CROT, CDHR4, ASCL1, MAFF, SLC2A3, ETFDH, POU1F1, GAD1, PLAC9, PYROXD2, PDE6A, SLC1A3, SF3B1, NARS1, KCNMA1, EDNRA, BDNF, TNFSF14, PFKFB4, SFTPA1, CXCL11, AGPAT4, USP7, TSC22D3, NDUFS4, DBP, NOL3, FSTL1, ABCB9, TRIB2, KCNE1, NR2F6, STON2, PAICS, MGST1, SYN2, LRRC41, NDUFS7, UBE2T, FTH1, TENM1, OTC, CRADD, CTNND2, NDST1, MMP14, HSPB3, ICAM1, P2RX7, CHRNB1, NOSTRIN, TUBGCP2, CD68, FOS, CABP1, MAP2K3, UCP2, MAPK15, ARL2, FASTKD5, CDC40, LOXL1, MECP2, SDHB, TMEM108, FGF2, SOD2, ACADL, SNCA, IRS1, GOPC, MMP9, NRG1, POLR1C, NOX4, TIE1, CD36, PHKA2, HRAS, TNFRSF21, PRKN, CCL3, HMGN5, GAP43, GPX5, PHF1, ZW10, PRKD1, TLR4, DMD, SQLE, FECH, PLCG2, GOT2, TTR, HDAC4, FASLG, SLC6A4, NRXN3, NPHS2, BIRC5, GTPBP2, NGB, RGS20, BAK1, PI4K2B, COX7A2, VAPB, SLC47A1, FTMT, ALDH1A1, PLCXD1, TNFRSF11B, RETREG1, GDNF, EBI3, EPO, NOXO1, DDIT3, IGF1, TRPA1, GPR39, PHKG2, DUOX2, MPP4, ASPA, NR1D2, NLRP3, GCLM, TEX15, SLC30A1, SLC6A11, MMP8, NAPG, BFAR, CPLANE2, PTCHD3, NMBR, PRKAA2, PGAP2, HMGCL, CUL1, GPX1, HK1, SOX9, CYP1A2, MMP3, PRDX2, RXRB, CDIPT, SLC6A2, SEPHS1, FADD, PMAIP1, TTLL10, SLC3A2, TERF2, PPP2R2A, IL17F, TXN2, CIDEA, SHARPIN, FTL, CFAP74, LYPD6, MAL, CACFD1, ITGA7, G6PD, RBX1, GSTM1, RPL8, COMT, SLC15A2, LGALS3, MAP3K1, DVL2, CDK8, APBB1, PSMC4, COL4A1, STMN1, DAP3, CSF3, TMEM42, SLC47A2, EEF1A1, MOCS1, AVPR1B, RPS6KB1, CREB3, SLC7A3, TIMP3, CLPX, GRM2, LAMC2, CXCR4, KCNJ5, CRLF3, RPS27, NTRK2, HSPB9, CALCR, ADORA2A, NFKBIA, WEE1, BCL10, SERPINF1, TNFSF4, SCG5, COX6A1, FN1, CTSL, PLSCR2, ELL, CEP290, GCGR, EIF4E2, NQO2, MMP11, MAP3K7, CALM1, FOXM1, TUBB1, SUMO1, BCHE, DYRK1A, MAP3K6, AKT1, NOS1AP, NAMPT, SRSF4, SLC5A7, CYP2E1, ULK1, ACBD3, SLC18A2, CYP1A1, TNFSF9, SNTG2, NTN1, RHNO1, KIAA1217, CD80, MUC5AC, MSH6, TRMT44, ASIC3, C4A, AVPR2, KCNMB4, SPP1, ACHE, RAB4A, PDCD10, CTSH, GSTZ1, LIFR, ABCC2, GEMIN8, SFTPB, PSMB1, SRSF3, P2RY4, ACSL6, DBI, MAPK8, IRS2, MT3, SLC6A3, BAD, RAB31, CLK3, PDYN, RPN1, OS9, TRIB3, PTPN6, ENO2, RPL12, CD44, EEF2KMT, KDM2A, ACVR1, SRPK2, LZTFL1, PTGDR, PDGFRA, CAT, NELFE, GPX4, VAMP2, VPS41, PRDX1, SLC9A1, LEPR, CXCL2, RIPK1, HMGB1, DIABLO, TDO2, TNFRSF8, IL17B, CACNA1E, CSNK1G2, TPSB2, CMKLR1, MAP3K5, SGK1, CHRNA7, LYNX1, NDUFA7, SLC6A20, COX4I1, CCDC88A, MXRA7, CEBPB, BBOX1, VIPAS39, STRBP, TIMP2, PAK1, APEX1, SLC35A3, LMNB1, FST, ACSF3, DYNLL1, PTGER3, STX6, MAP1LC3A, HSPD1, EXO5, RRAD, ATP6V0E2, CYP26C1, HOMER2, PSEN1, NABP1, NFE2L2, RASD1, GNAI3, STAT3, GM2A, RIN1, PSMB3, COX7A2L, CCND1, CCKBR, EIF4G2, PPP1R15B, SLC6A17, EGR1, IL7, ZHX3, TIFA, LPIN2, GLS2, DRD4, TH, UBC, MYL10, HEBP2, CXCL3, HPN, SETD2, CAD, NR3C2, GATA3, STAT4, EEF1G, LDAH, CLCA1, SMAD1, ADCY5, FNTB, HPRT1, THBD, OPRD1, GPER1, MED17, HTR2A, TMEM198, RSPRY1, ATP13A2, SPRYD4, ALDH5A1, ATP5F1A, SLC17A1, NPTXR, SRSF6, RNF152, NT5E, PRDX3, NRXN2, NOX1, CDC14B, GCH1, BRF1, CD40, SLC35B2, NAIP, NDP, PHLDA2, TSC2, IGFBP5, MSH2, CARD6, PLCB2, ITGB8, BID, DRD2, DIS3, MAP2, RYR2, PFKP, ATP5MC1, NME7, ATF6, SLC6A12, HPS1, VASP, GPC2, DGKH, DLL1, TUBB, SCG3, PRKAR1A, IL18, CCNC, ZFP36, DRD5, NR1I4, CCND3, MBD3, GHR, TRPC3, CASP12, ENAH, ARNT2, CRIP2, MCL1, HTATIP2, GFRA1, TP53BP2, ETS2, KCNH7, COL2A1, BAG4, CTRB1, PSMC1, SLC22A6
